Source: Rummagene, which extracts columns of genes from supplementary tables. Genes are given as human symbols even where the study used another organism, and not in the table's order.

Genes (45): ADM, AEBP1, ALOX5, ALOX5AP, ARAP3, ARL4C, CCL2, CHI3L2, CNGA3, CSTA, DYNLT3, ELOVL2, FCGR2B, FGFR3, FZD7, HEXB, IFI30, IGFBP3, IL1RAP, LGALS3, LOX, MAOB, MDM2, MEOX2, MRPS17, MX1, NMI, NNAT, NNMT, PDGFA, PDPN, PIPOX, PLA2G5, PLSCR1, POSTN, PRKAR2B, RARRES1, RPH3A, S100A11, SEC61G, SERPING1, SLC35G2, SNX10, TMEM158, UGP2
Column: bgab024_suppl_supplementary_materials.docx-1-Gene_symbol
Caption: (TMZ + Nitroso-only). One hundred and thirty-five patients received chemotherapy treatment, not including TMZ (**Supplementary Table 1**)  Click here for additional data file

Genes (5): CD24, DLL3, FERMT1, PCSK1N, SOX4
Column: bgab024_suppl_supplementary_materials.docx-2-Gene_symbol
Caption: (TMZ + Nitroso-only). One hundred and thirty-five patients received chemotherapy treatment, not including TMZ (**Supplementary Table 1**)  Click here for additional data file

Paper: PMC8215594
